Paper: PMC4805855
Source: Rummagene, which extracts columns of genes from supplementary tables. Genes are given as human symbols even where the study used another organism, and not in the table's order.

Column: mmc2.xlsx-Sheet_2_FIH_interactome-Unnamed_15; mmc2.xlsx-Sheet_2_FIH_interactome-Unnamed_30
Caption: < 0.05 and ratio >2-fold, DMOG induced the association of 192 proteins with FIH (**Table S1**)  Table S1. FIH Immunoprecipitation Data, Related to Figure 2The table shows HEK293T cells that were transfected with V5-FIH or an empty vector and 48 hr post-transfection treated or not for 4 hr with DMOG. The cells were lysed and V5-FIH was immunoprecipitated and digested on-beads. The peptides were identified by mass spectrometry and quantified by LFQ by the MaxQuant software package. The contaminants and reverse data base hits were deleted. (sheet 1, raw data) The LFQ data, as determined by the MaxQuant software. The column AD is the t test of the untreated FIH (columns M–R) versus the negative control (columns A–F). The column AE is the t test of the DMOG-treated FIH (columns S–X) versus the negative control (columns G–L). The column AG is the ratio of the averages of the untreated FIH/negative control intensities. The column AH is the ratio of the averages of the DMOG-treated FIH/negative control intensities. Highlighted in “orange” are proteins which are statistically enriched in the FIH samples under either condition (p < 0.01 and ratio >2). (sheet 2, FIH interactome) The subset of proteins statistically enriched in the FIH DMOG-treated sample versus the negative control from sheet 1 (p <0.01 and ratio >2). The LFQ intensities are normalized to the FIH-input. Highlighted in “orange” are proteins which are statistically enriched in the FIH DMOG sample versus the FIH untreated sample. The protein expression changes as determined by whole cell LFQ expression proteomics. The experiments were run as biological triplicate, NaN indicates protein was not identified (X–AE). (sheet 3, FIH DMOG induced) The normalized LFQ-intensities of potential FIH substrates are shown. The columns X –AE are the averages and SD of the intensities and are used for the bar graph in Figures 2 and S2
Genes (239): RELA, BLM, PSMC5, APBA3, ZCCHC14, DPM1, DNAJB6, CCT3, ZBTB21, ANKFY1, MCM6, PLA2G6, NCOA3, CDC37, ANK3, NOTCH3, PPP6C, ARNT, SLC25A5, OSBPL1A, PHACTR4, ASB8, TCF12, DNAJB12, QRICH1, KDM3B, ANKRD44, SYNE2, ELOC, UBE3A, ASB6, OBI1, HDLBP, ANKRD49, NFKBIA, POLR2B, SLC25A12, MCC, NCDN, AKAP1, EDC3, ZBTB33, ANKS1A, ANKRD27, DNAJA2, IGHMBP2, BCCIP, ANK2, XXYLT1, KCTD15, SACK1H, NFKBIE, PPIL2, TNRC6B, PSMD14, TRIP13, HECTD1, BCOR, ANKRD17, CNOT10, HAUS4, FEM1B, CDK5, TMEM126B, PSMD4, ANKS6, CDC20, EEF1E1, TIMM23, KIDINS220, ATAD1, CEP89, ANKRD50, FAF2, ANKRD28, HDAC3, CDC42EP1, IPO5, FASTKD5, RPRD2, PTDSS1, UBAP2L, DNAJA1, MCM3, ELOB, ZRANB2, CCAR2, MAP4K4, RPS24, ATAD3B, IFRD2, PLCH1, CNOT1, SLC25A22, STUB1, WDCP, NIPSNAP2, CASKIN1, POLR2L, NOTCH2, EIF4ENIF1, USP7, NT5DC2, TLN2, PSMC4, SSR3, CAD, DOCK7, SERF2, PSMC3, SLC25A11, FEM1A, CASKIN2, C4orf46, SKP1, RPS15, SRPRB, SLAIN1, ACBD5, NACA, MAEA, PSMD13, CDC45, TP53, RRP8, OTUB1, SLC25A3, PSMD10, NDUFAF4, SPEN, ANKS3, CKAP5, AZI2, ZFP36L1, SCO2, ZCCHC3, GAPVD1, AAR2, SCO1, PPM1G, CCT8, NKAPD1, PPP6R3, RAVER2, NFKBIB, AIP, AGK, CHD1L, RAVER1, HEATR1, CNOT11, DNAJC11, EXD2, VAPA, ZNF622, KATNAL2, MIB2, MAP3K21, OSBPL3, PARP8, KDM1A, GPATCH8, SLC25A13, RPL27, CNN2, HACE1, LSM11, PPP6R1, HAX1, NFKB1, COXFA4, DNAJC7, ANKEF1, CDK2, INPP5K, IBTK, ZGPAT, MTCH1, ZFP36L2, ASB13, FBF1, ANKRD39, TMEM177, SLIRP, ANKRD52, NDUFS3, CCT2, PCNA, FMR1, RPL37, TIMM50, INVS, ILK, ATAD3A, CDK1, TFB2M, COPG1, SEC61B, LZTS2, CEP350, NAA10, REL, OTUD7B, PFDN1, YIF1A, EIF4E, EHMT1, NCKAP5L, BTF3, HIF1AN, CCT4, SMG9, TRMT10C, TUBGCP6, TMCO1, NOC2L, PSMC2, PFKM, HIF1A, SLC25A1, MTCH2, MYO1B, FAM135A, RIPK4, WDR77, HIGD1A, PPP6R2, USP24, MORC4, RTF2, TANK, TNKS2, ABCD3, GMDS, NFKB2, TNKS, HBS1L, CFAP44, MLF2

Column: mmc2.xlsx-Sheet_3_FIH_DMOG_induced-Unnamed_21; mmc2.xlsx-Sheet_3_FIH_DMOG_induced-Unnamed_31
Genes (182): ELOC, ELOB, ZBTB33, SKP1, ANKS6, EIF4ENIF1, MTCH1, APBA3, MTCH2, ASB6, PARP8, CASKIN1, ANKRD27, EEF1E1, MAP3K21, SLAIN1, ANKRD28, SLC25A5, NACA, IGHMBP2, PSMD10, ZNF622, DOCK7, ZRANB2, CASKIN2, GPATCH8, ANK3, ASB13, USP7, PFDN1, WDR77, NCDN, NOTCH2, RPRD2, TMEM126B, CDK2, RIPK4, CCT4, EIF4E, IFRD2, ANKS1A, WDCP, LSM11, OSBPL3, POLR2B, RELA, SPEN, ILK, NAA10, ANKS3, DNAJA2, PLA2G6, XXYLT1, TNRC6B, NCOA3, PFKM, ZFP36L2, NT5DC2, ANKRD50, IPO5, MIB2, CFAP44, NFKBIA, VAPA, RPL37, MAP4K4, HAUS4, MAEA, NOTCH3, CNN2, HEATR1, CKAP5, DNAJB6, PSMD4, PSMC2, TRMT10C, HACE1, FEM1B, PTDSS1, ANKRD17, RAVER2, CCT2, COXFA4, MORC4, CEP89, ANKEF1, NKAPD1, PPP6R3, PSMD13, CCAR2, RPS24, HDLBP, EHMT1, PPP6R1, ASB8, PPP6R2, KDM1A, CCT8, BTF3, MCM3, RPL27, ATAD3A, SLC25A3, AKAP1, PSMC5, CAD, SACK1H, CEP350, POLR2L, SYNE2, ZCCHC14, RRP8, OSBPL1A, TLN2, AZI2, TNKS2, PSMC3, ATAD1, KCTD15, YIF1A, PSMD14, PLCH1, KDM3B, ZGPAT, USP24, ANKFY1, CCT3, REL, SEC61B, COPG1, ATAD3B, SMG9, PPM1G, KIDINS220, RAVER1, CDK5, ACBD5, INVS, FBF1, BCOR, SLC25A1, UBAP2L, PCNA, ANKRD52, BLM, TUBGCP6, NFKB1, EXD2, QRICH1, HBS1L, ZCCHC3, HDAC3, MCC, PHACTR4, TANK, CNOT1, CNOT10, TNKS, NFKB2, TCF12, HIF1A, CNOT11, ZBTB21, FMR1, SSR3, NOC2L, EDC3, TMCO1, NFKBIE, RPS15, ANKRD44, GMDS, NCKAP5L, RTF2, ARNT, NDUFAF4, LZTS2, HECTD1, PPP6C, CDC20, ANK2, MLF2

Column: mmc4.xlsx-RIPK4_interactome-Unnamed_25
Caption: and MAPK6 immunoprecipitations to their respective negative controls, we isolated 333 interactors for RIPK4 (**Table S3**)  Table S3. RIPK4 Interactome, Related to Figure 5The table shows HEK293T cells that were transfected with FLAG-RIPK4 or empty vector and an empty vector or V5-FIH and 48 hr post-transfection treated or not for 4 hr with DMOG. The cells were lysed and FLAG-RIPK4 was immunoprecipitated and digested on-beads. The peptides were identified by mass spectrometry and quantified by LFQ by the MaxQuant software package and normalized to the RIPK4 input. The columns A–X are the LFQ intensities as determined by MaxQuant. The columns A–F are the untreated negative control empty vector, columns G–L FLAG-RIPK4 and FIH overexpressing, and columns M–R untreated FLAG-RIPK4 overexpressing and S–X are DMOG-treated FLAG-RIPK4 overexpressing samples. The columns Y–AA show the p value of the t test of the FLAG-RIPK4 overexpressing samples versus the negative control and columns AB–AD show the ratios of the average LFQ intensities of the FLAG-RIPK4 overexpressing samples over the negative control. The columns AE and AG show the p value of the t test of the FLAG-RIPK4 overexpressing untreated or FIH overexpressing versus the negative DMOG-treated sample. The columns AF and AH are the corresponding average ratios
Genes (292): PIK3R4, HSPA4, GPC3, SLC27A4, TTK, TCF25, PRR14L, KANK2, TUBGCP2, RTEL1, DNAJA1, DHRS7B, TIMM50, RADX, RICTOR, MTHFD1L, ESS2, NFXL1, VPS4A, MAGED1, NDUFA8, MIA3, PSMB2, SDC4, GPC4, TP53, RPS27L, TUBB2B, AGK, TBL2, HIGD2A, NAP1L1, STIP1, PRTG, SLC25A6, ATP5F1C, HAX1, STK3, MRPL23, TSC2, SMG7, COXFA4, ZNRD2, CDC37, TFB1M, HSPA1A, RFC5, AK2, TRAFD1, ILK, NUP133, UBL4A, PJA2, ECI2, KATNAL2, NDUFA9, TUBB2A, TUBB6, CLPB, TIMM17A, PFKM, NAA16, STUB1, GTPBP6, OSBPL8, BAG2, FKBP5, MLF2, VWA8, HSPA8, SFXN2, MTHFD1, TUBGCP6, CLN6, KSR1, TYK2, POLR2B, WDR6, SMG5, TMPO, PRKDC, IPO4, JPH1, PTGES3, RPS27, PPP2R1A, CSNK1A1, NDUFB10, ECD, HIF1AN, SEC16A, EDEM3, GBF1, HSPA6, POLE, TRIM4, SDF2L1, MADD, FLII, LEMD3, SCO2, IRS4, TUBB4A, HADHA, GLA, METAP2, DNAJB1, CDKAL1, ESYT2, SLC25A13, GBA1, AFG2B, SRPRA, ECT2, DNAJA2, DNAJA4, RCC1, HSP90AA1, DDX54, SLC25A12, NDUFAF4, CAND1, CPT1A, YWHAB, PPP5C, FECH, RBX1, MAPKAP1, UBA1, SLC25A1, SMC1A, GPRASP2, AFG3L2, POLR3B, CEP78, PRKCI, FARSA, HELLS, GART, RHOT2, PPP6C, DNAJB12, PFAS, GCN1, AFG2A, PRKCH, NDUFB4, FBXW11, P4HA1, IQSEC1, MRPL48, AIRIM, YWHAH, UCHL5, ATAD3B, EMD, SLC25A21, PRKCD, PAF1, LPCAT1, BAG5, SFXN4, GLG1, SLC25A3, RPLP1, ZNF469, LRRC59, DDX52, COPB1, POLR1C, PURB, MT-CO2, HLA-B, SLC25A22, TUBB, SLC35E1, PELO, FKBP8, IKBKG, ZNF281, FAF2, IQGAP3, TOMM70, SLC16A1, AGPS, HUWE1, RIPK4, MDN1, MTR, PTOV1, MICOS13, YWHAE, DNAJC7, SLC25A5, FAR1, SCFD1, HSPA4L, ERAL1, ABCE1, RPLP2, COPA, ATAD3A, SERPINA7, DPM1, CCT8, UQCRC2, CDIPT, IRAK1, TARS1, PRDX3, XPOT, LRRC41, SKP1, PHLDB3, ZNF507, NF2, CCDC138, SMTN, TMEM201, PISD, PSMC2, LRBA, GTF3C3, DNAJB6, SQSTM1, XPO1, CDC42EP1, SCO1, AURKB, RPAP3, YME1L1, HSPB1, HSPD1, TUBA1B, KLC1, HIGD1A, JAGN1, EXOC2, AKAP12, DNAJB11, CAD, ALG1, HADHB, TECR, ACLY, CIAO2B, NDUFA10, HNRNPK, COX20, DNAJB14, CDC7, CCT3, PIK3R1, GTF2I, SMC3, NOB1, SSR4, ARMC5, CNP, RAF1, WDR48, YWHAZ, MTPAP, SDC2, SAMHD1, AMBRA1, TUBB3, PPP6R1, YWHAQ, ABCD3, CUL1, SENP1, MAP7D3, UBE3C, ERBIN, AIFM1, PIK3R3, FARP2, FARP1, RB1CC1, CSNK1E, ARMCX5, TUBB4B, RNF138, SEC61B, CCDC47, ARAF, DNAJA3, SDF4, CDK5RAP1, NCAPD3, CCT2

Column: mmc5.xlsx-MAPK6_interactome-Unnamed_36
Caption: controls, we isolated 333 interactors for RIPK4 (Table S3) and 276 interactors for MAPK6 (**Table S4**)  Table S4. MAPK6 Interactome, Related to Figure 6The table shows HEK293T cells that were transfected with FLAG-MAPK6 or empty vector and an empty vector or HA-PHD3 and 48 hr post-transfection treated or not for 4 hr with DMOG. The cells were lysed and FLAG-MAPK6 was immunoprecipitated and digested on-beads. The peptides were identified by mass spectrometry and quantified by LFQ by the MaxQuant software package and normalized to the MAPK6 input. The columns A–X are the LFQ intensities as determined by MaxQuant. The columns A–F are the untreated negative control empty vector, the columns G–L are the untreated FLAG-MAPK6 overexpressing, the columns M–R are JNJ treated FLAG-MAPK6 overexpressing, and the columns S–X FLAG-MAPK6 and HA-PHD3 are overexpressing samples. The columns Y–AA show the p value of the t test of the FLAG-MAPK6 overexpressing samples versus the negative control and columns AB–AD show the ratios of the average LFQ intensities of the FLAG-MAPK6 overexpressing samples over the negative control. The columns AE and AF show the p value of the t test of the FLAG-MAPK6 overexpressing untreated or HA-PHD3 overexpressing versus the negative JNJ treated sample. The columns AG and AH are the corresponding average ratios
Genes (251): CCNT1, POLR1A, HIGD1A, HSPH1, SLC16A1, RSL1D1, ZNF281, PFDN6, MYCBP2, DNAJA2, HACL2, VAMP7, NCOA4, DSC3, SLC7A5, SUMO2, CCT2, PSMD1, TIMM50, VDAC1, HOOK1, USP11, RAD50, PSME1, KRT16, NDUFB10, RICTOR, AP2S1, ATP1A1, ATP5F1C, FAR1, BAG2, IPO7, AP3D1, PTOV1, HLA-A, TMBIM6, ATAD3A, AURKB, POLR2C, HSPA4L, UBE3A, SSBP1, ATP5PD, ZNF24, SCD, NDUFAF4, KRT10, CCT3, ECH1, AIMP2, STUB1, PSMC2, SLC25A11, PAM16, OCRL, FANCI, MTCH2, MT-CO2, RPS27, FOXRED2, PSMB2, TOMM20, CCNT2, CTNNB1, CEPT1, SGTA, VIM, METTL13, UBE2O, IPO9, PSMC4, VPS18, PSMA2, PRAF2, DNAJA3, SFXN1, MAPK6, DYNLL1, PSMB3, BCKDK, ECI2, PSMD2, PSMD8, SLC25A10, PPFIA1, AAAS, TM9SF2, FAM162A, BRCA2, HSPA1A, LONP2, TELO2, ECD, PSMD6, HSPA4, ATP6AP2, ARFGAP3, PSMD7, ADRM1, PSMD4, TMED7, MAPKAPK5, CDC7, FUNDC2, POLD1, ILF2, RIF1, TMEM165, SLC27A4, SELENOK, MLF2, HUWE1, SLC25A13, CALML5, ABCD3, ACSL3, CDIPT, GNAS, CCT8, ATP5F1A, ASPM, BCAP31, TCAF1, MCM7, TCEAL1, RADX, PSMC3, PSMD13, TOMM34, ATP1B3, CEP170, DNAJC7, NEURL4, RNF126, WAPL, DHX34, DSP, RPS27L, VAT1, ARFGAP2, ECPAS, SUGT1, EGLN3, ATXN10, MAGED2, UBR5, CDC6, HSPB1, AQR, MFF, STIP1, LSM5, AMBRA1, SLC25A5, CDKN2A, SYAP1, AURKA, COPS6, GET4, GET3, ARMCX5, TMPO, NDUFA6, MAGED1, POLR2A, CLPX, ZNRD2, HLA-C, PSMD11, PSMC1, PSME2, KRT6B, RAD23B, AKAP8L, ANKHD1, DNAJA1, DNAJB6, DTYMK, POLR1C, PSMC6, POLR2B, TCP1, POLR2H, ATP5F1B, CCT4, RPS27A, SLC1A5, CCT7, DHX40, HAX1, CCT5, PSME3, PSMC5, CEP55, PSMD14, GPN1, TRIM33, UBL4A, TOR1AIP1, GLUL, TEX264, MCM4, CDO1, DNAJB12, SPTLC1, FAF2, SLC7A1, SPART, MAPKAP1, ATP6AP1, TMEM41B, IRS4, IRAK1, PPT1, TPD52, VDAC2, WDR6, PSMD12, DCD, HMGN2, CCT6A, ELP1, DIS3, CDC42, SLC25A3, HSDL2, MIS18A, TMCO1, TRAFD1, HSPA8, FARSA, PSMB4, PRKAR2A, PSMD3, RTN4, LETM1, TP53, CAD, ATP6V1H, UCHL5, POLR2L, SQSTM1, LONP1, UQCRH, RAF1, PLK1, HERC2, TUBB2A, NDUFS3, COXFA4

Column: mmc3.xlsx-Sheet_2_PHD3_interactome-Unnamed_15; mmc3.xlsx-Sheet_2_PHD3_interactome-Unnamed_30
Caption: 192 proteins with FIH (Table S1) (Figures 2A and S2A) and 388 with PHD3 (**Table S2**)  Table S2. PHD3 Immunoprecipitation Data, Related to Figure 2The table shows HEK293T cells that were transfected with V5-PHD3 or an empty vector and 48 hr post-transfection treated or not for 4 hr with DMOG. The cells were lysed and V5-PHD3 was immunoprecipitated and digested on-beads. The peptides were identified by mass spectrometry and quantified by LFQ by the MaxQuant software package. The contaminants and reverse data base hits were deleted. (sheet 1, raw data) The LFQ data as determined by MaxQuant. The column AD is the t test of the untreated PHD3 (columns M–R) versus the negative control (columns A–F). The column AE is the t test of the DMOG-treated PHD3 (columns S–X) versus the negative control (columns G–L). The column AG is the ratio of the averages of the untreated PHD3/negative control intensities. The column AH is the ratio of the averages of the DMOG-treated PHD3/negative control intensities. Highlighted in “orange” are proteins which are statistically enriched in the PHD3 samples under either condition (p < 0.01 and ratio >2). (sheet 2, PHD3 interactome) The subset of proteins statistically enriched in the PHD3 DMOG-treated sample versus the negative control from sheet 1 (p < 0.01 and ratio >2). The LFQ intensities are normalized to the PHD3-input. Highlighted in “orange” are proteins which are statistically enriched in the PHD3 DMOG sample versus the PHD3 untreated sample (column AF p < 0.01 and column AI ratio >1.5). The protein expression changes as determined by whole cell LFQ expression proteomics are shown. The experiments were run as biological triplicate, NaN indicates protein was not identified (X–AE). (sheet 3, PHD3 DMOG induced) The normalized LFQ-intensities of potential PHD3 substrates are shown. Columns X– AE are the averages and SD of the intensities and are used for the bar graph in Figures 2 and S2
Genes (1196): RBM20, SMG7, TBL1X, ZNF318, MAEA, PITHD1, R3HCC1L, PRRC2B, VCP, HSPD1, PSMD7, TXLNA, ECI2, NAP1L1, ATXN2, CDK12, APOOL, ARFGAP3, TBC1D15, PRDX1, CRKL, POLE, TAB1, ETAA1, PRMT1, RHOT2, ENKD1, CCP110, ABCE1, PANK4, ZNRD2, NOM1, PGM3, NDUFB10, SEC16A, PLK1, CRTC2, IGBP1, UMPS, CAPZA1, MYBL2, WDR59, PSMB1, ACSL3, GPN2, QTRT2, YWHAE, GSPT1, SLC1A5, CEP170B, ZIC2, MSH6, GLA, TUBB3, POLE3, RAB39A, DBNL, IMMT, DYNC1LI1, P3H1, PRIM1, PDHA1, TUBA1C, POLD1, RABL3, GSK3B, TOPBP1, WDR62, ZGPAT, GEMIN2, EXO1, CDK9, CAPZA2, NUB1, PSMA5, ATP5F1A, RIOK2, ABCB7, CNOT6, SNAP47, FPGS, TIMMDC1, ARCN1, SKA3, TAB2, LTV1, RAB11FIP5, AKAP11, PARL, PRKAR2A, ANKZF1, TGS1, MTR, POLR2L, GPHN, RNF40, TELO2, COX7A2, TCP1, NUP160, RAD54L2, WDR75, UQCRC1, FANCI, CDX2, NDUFS3, BRCA2, ZSWIM8, EEF2, RPTOR, AASDHPPT, WDCP, ATP6V1H, PGAM5, CSE1L, BCCIP, PSMD4, USP15, PPP2R1A, STXBP4, TECR, SKP1, TXN, ITPKC, AFG3L2, ANAPC1, TSPYL1, DSG2, ZNF24, DCP1A, SBF1, POLR3A, PEX1, MYO6, UNC119B, UBE2G2, FLII, AZI2, GNB1L, HROB, ZNHIT6, MASTL, TMCO1, C17orf75, HBS1L, CDC42, TMX3, HOXA10, PEF1, GAB1, ATAD3A, CAPZB, NOTCH2, SRP54, CHD1, HSD17B4, ETV6, COPZ1, RFC5, GFER, DCAF10, PRR14L, CSNK1A1, STT3A, KLF16, CANX, RANBP9, PRICKLE3, HAUS3, BRAP, RCN2, ANKRD28, NSF, CSNK2A2, PSMC5, SELENOK, TUFM, SNTB2, GPATCH8, ATP5F1B, PFDN2, DDB1, TUBB2A, SUCLG2, HSD17B10, LEMD3, NDUFS7, STX18, HMMR, PDLIM7, ATP6V1A, PLAA, ARID5B, TUBB6, CRTC3, TARS2, CCT3, PCF11, COPS2, PPP2CA, MYL1, ZBTB10, ANKRD52, SEH1L, HAUS5, PSMD13, IMPDH2, PAX3, GTF3C4, PUM1, IGF2R, OSBPL8, VGLL4, PPIP5K2, TIMM17B, SLC39A7, CS, RADX, SSR4, GMDS, GORASP1, ANAPC5, R3HDM1, BUB1B, ZWINT, CEP295, SLC27A4, PHGDH, LPCAT1, CEP97, SDHB, KPNA1, UBR2, SMG5, ARK2N, VAPA, TUT4, FKBP8, HJURP, CNOT7, MSH2, HSPH1, CDC37, SSR1, TCF12, HSDL2, PDCD2, PSMD14, CDC20, CTTN, DICER1, MPLKIP, CCT7, EXD2, SMC1A, RIPK1, SIPA1L2, SAMD4B, RACGAP1, CIP2A, FASTKD5, CPVL, TSG101, PIK3R4, KCMF1, TIMM8B, DYNC1H1, SCFD1, HAUS7, PLCH1, CHD1L, CDC42EP1, UCHL5, AMER1, KIAA1671, CDK17, MCL1, TCF25, TIMM23, TFB2M, ARHGAP32, PREB, NCOR2, AKAP8L, CDC123, ZBTB1, OPA1, OTUB1, ARNT, APC, TTC4, PSMD2, PPP4R1, CNOT11, TATDN2, PSMD1, EYA3, IPO4, CIAPIN1, GAPVD1, PIK3C2A, HAX1, UQCRH, AUP1, DNAJB11, SERPINH1, YME1L1, ERCC3, DNAJB6, ROBO1, HCFC1, PPP1CA, XRN1, TBC1D4, BRCA1, DNAJB1, MTHFD1, YWHAZ, SETX, NOTCH3, SHMT1, IRS4, CITED2, VDAC3, NR3C2, CCT2, TTK, FAR1, OBI1, IQGAP3, PTPN1, NAB1, GPBP1L1, AURKA, FAM53C, USP47, AHR, PI4KA, ABHD12, MTHFD1L, BIRC6, KATNAL2, NT5DC2, MLLT11, NUF2, TOMM22, IFFO1, SLC7A5, DFFA, VGLL3, ESS2, EBP, KDM3B, RPAP3, FAM171A2, HPS6, NDUFA13, PLOD3, CCT6A, SDF2L1, IPO5, KIF5B, VPS45, CIAO2B, PIK3R3, CPEB3, LAS1L, IRS1, LGMN, SNW1, ERP44, PEAK1, ANKLE2, RHOA, CAD, PPFIA1, LZTS2, NOL9, MLF2, TOR1AIP1, HLA-B, SAV1, ZBTB33, SFXN2, GLMN, CLSPN, TCAF1, CACHD1, VDAC1, OSBPL6, SLX4, GPS2, SUCLA2, KIDINS220, TP53, TMEM33, DNAAF10, LRCH1, HMOX2, PSMC2, CD2BP2, PCBP1, DCTN4, GEMIN4, POLR1D, CEP350, MRPL37, POLR1B, SIPA1L3, CCT5, RPL10, SDHA, SEC61B, PTRH2, MCCC2, PARG, BSG, CSNK2A1, SEC24A, CEP192, HOXB9, ADRM1, DHCR24, CISD1, GMPPB, DMAC2, NISCH, GART, MICOS13, DRG1, TONSL, JUN, CPEB4, CDC27, PNO1, UBE2Q1, PSMC1, NFXL1, ATP1B3, MID1IP1, MAPK6, HSPBP1, HSPA4, SMC2, UQCRQ, THUMPD3, RPAP2, TSSC4, MAGED1, NDUFS2, RNF126, DNAJA3, RNF10, FAM168A, NCAPH, GCN1, NUMB, NUP205, DNAJC7, LRPPRC, NIPSNAP2, RING1, SAMHD1, ZNF593, WDR26, CSNK2B, GET3, PKP2, TRIP13, TTC27, NCAPG2, LSG1, RO60, KIF7, ANKRD17, MCMBP, AKAP13, MCM3, TAMM41, IDH3B, FAM171A1, UBR4, CNOT10, UBL4A, HADHB, CNOT3, MFN2, PSMF1, CNOT12, HSPA6, AMBRA1, NFATC3, LENG8, PATL1, SRPRB, RNF113A, MAGED2, MCRIP1, OTUD5, MAP7D2, SLC16A1, YIPF5, GLI3, YAP1, MSTO1, CCT4, GLRX3, CFAP410, DOCK7, HK2, UGGT1, FAM135A, KIF2C, PBDC1, OCIAD1, COPB1, CNOT1, FOXC1, SUCLG1, URI1, RBM33, SSR3, ZC3HAV1L, ALDH1B1, SLC30A7, MRFAP1, TRAFD1, COPG1, PMF1, ACBD5, CDC45, TMPO, TMEM131, PHLDB1, ATXN10, BACH1, DDHD1, ACSL1, PSMD11, GCLM, YPEL5, HAUS2, SLC25A21, ATP1A1, PASK, MCM4, TPP1, CDK2, MAP7D3, HELZ, EXOC7, DCAF1, ELP1, AARSD1, LRRC1, MAP4K4, CEP170, GTF2I, HPRT1, EIF4ENIF1, ARMC8, DNAAF2, JMJD1C, MLLT1, PDHB, USP54, DHRS7B, RADIL, PPM1B, PPP2R2A, REL, ATP2A2, SUFU, SEC24B, PPT1, PARK7, TUBGCP3, ANKRD50, DCTN1, TIPRL, RPA3, CDK14, CTNNA1, TBKBP1, DNAJC11, ZFPM2, NDC1, IBTK, STK4, RAE1, ILK, ELP2, CCNT1, FAM168B, COQ5, STIM1, ATG9A, GALK1, PPP6C, GCDH, TMED1, MYCBP2, MTMR14, VWA8, TIMM44, NHLRC2, DLGAP5, GANAB, WDR77, SCO2, UQCR10, SLC25A5, CTNND1, BCOR, RMND5A, PRDX4, SLIRP, FBRS, USP24, CTBP2, RAB3GAP1, ZRANB2, EXOC4, FDFT1, FOXN4, DENND4A, CEPT1, ISYNA1, GIGYF1, NOSIP, SHKBP1, FBXO3, PPP6R3, HECTD1, RANBP1, WAPL, UGDH, MKLN1, PSMC3, DCP2, MLST8, TOP3A, BTAF1, CDC25A, CIAO1, NDUFS1, KCTD5, PTPRK, FAF2, IRAK1, RPN1, CCDC85C, UQCRC2, EDC3, CYC1, CYLD, PIK3R2, STIL, MIOS, KNL1, BMP2K, EIF4E2, RAD23B, ANKRD54, TMEM209, UBR7, HDHD5, TUBB4B, PRMT3, ZNF281, PSMD6, SIRT1, TIMM21, MCC, PCNA, TIMM13, TOMM70, HLA-C, ALG1, NASP, HSD17B12, PRMT2IP, KPNA3, STIP1, TMEM39B, NUP93, TRMT112, BRCC3, CNN2, THOC3, TICRR, DYNC2I1, XPOT, NDUFA10, SECISBP2, UTRN, NFATC1, CIB1, IFT172, DYNC1I2, TCF3, MYO1C, GTF3C1, PFDN1, TIMM50, ALDH18A1, QRICH1, CTBP1, STUB1, ABHD10, LBR, NPEPPS, MAP3K5, YWHAB, NRDC, DTWD2, TTLL4, WDR7, NKIRAS2, NDC80, N4BP2L2, SLC25A12, MGRN1, SLC16A10, NCAPD3, FAM120B, CAPN2, CCDC88A, EEF1E1, MIS18A, PPM1G, SLC25A11, BLM, PTPN13, PCM1, RANBP2, NDUFA11, TCEAL1, PRKAR1A, ICE1, NAT14, SLAIN1, AIP, ZNF644, PSMD3, FBXL12, APBB1, NUP133, PSMB2, MTCH2, ATP5F1C, COA7, KIF14, MTMR3, PRMT5, APBA3, DDA1, TUBB, EAPP, ACACA, CCDC6, SSX2IP, PPP5C, GPN3, GID8, TMEM165, KCTD3, TCEAL4, INPP5K, IQCB1, PDCD2L, RBM27, KDM1A, PGRMC1, SAMM50, ZNF282, OGT, PDZD11, XPO1, MMS19, CDK1, APBA1, COQ8B, DVL3, WRNIP1, HAT1, IFT74, GTF3C5, GMPS, TET2, LRCH3, FHL2, G6PD, GET4, GCAT, CHCHD3, CLN6, TBK1, OTULIN, TOB2, NUCB1, MYCBP, VDAC2, YWHAQ, AAR2, NUP107, PPAT, SLC2A1, FOXRED2, TOM1, KLF5, WDR6, POLR2C, TMEM263, NOB1, ABCD3, DMXL2, CENPF, NIN, RNF5, RICTOR, SAAL1, GPBP1, GTF3C3, STXBP3, ATP5PB, STOML2, USP7, LRCH2, MMGT1, STIM2, USP34, NEK9, MTCH1, FBXO45, LPIN1, RBM4, ANGEL1, AGK, PDPR, CDKN2A, PSMC6, NIPSNAP1, STK11IP, FEM1A, TMEM201, RANBP10, SEC22B, TRMT10C, INO80B, PRKDC, MAPRE2, RIOK1, ZNF507, CLINT1, UBAP2, TRIP6, SYNJ2BP, STK3, IPO8, MAGED4, TRIM37, CACYBP, N4BP2, PARD3, ARHGAP39, ATP5MK, IFT22, ERCC4, PNPLA6, FOXK1, ISOC1, PFAS, RMI1, DNAJB12, ACD, AP3D1, GNB1, PDE3B, GPATCH2, CHTF18, PSMC4, EYA4, TARBP1, ZCCHC14, CCDC47, AXIN1, MKNK1, SNAPIN, SQSTM1, DPM3, GOPC, NAE1, ZFYVE9, TTLL12, CFL1, FBN2, SLC3A2, NDUFS8, LRRC41, DNAJA1, SKA1, NFKBIA, SGO2, FBXO30, DCAF8, CDKAL1, NHSL1, PJA2, FOXO3, HIC2, NUP188, CLPB, SLC30A9, ENTR1, PITX1, MSI1, ATG2B, LYPLA2, GRB2, EIF2B3, DUSP9, VPS4A, SLC25A24, MGA, MRE11, PPP6R1, UNC45A, ZFYVE16, NDUFB4, HIGD1A, SENP1, ELOC, NDUFAF4, ATAD3B, MT-ATP8, OBSL1, CNN3, TARBP2, ATP5MF, CBS, PARP4, ECT2, RAF1, KEAP1, RELA, ATAD1, MCM7, CNP, RBBP7, MIB1, MTBP, TMED10, ZBTB5, SLC25A13, NDUFA8, ERBIN, SDE2, CARM1, PI4KB, TCF4, MEX3A, BUB3, CREB5, PFN2, BCR, PYCR3, SMC3, NDUFA9, XXYLT1, GMPPA, SMC4, ZFP36L1, GPX8, OSBPL3, RPAP1, NAA10, GATA6, CEP85, SLC25A3, SEL1L, LIMD1, GBF1, HADHA, NCOR1, ARAF, CCDC8, ACADSB, CAMK2D, PFDN6, THEM6, C12orf57, NCOA4, FARP2, UBR5, SLC25A22, CDK5, CDK5RAP2, NDE1, BORA, ERCC6L, PFKM, ECD, SLC25A1, ZFPL1, PTOV1, PSMA4, FEM1B, NT5C3A, CCT6B, DSTN, RBM12B, NUBP1, SORT1, PDE12, RAD50, FAM193B, GEMIN6, MTFR1L, GPN1, DCAF16, DBN1, HAUS4, COPA, CAMSAP1, CTNNB1, POLR2H, LRRC40, MCM5, HLA-A, UBXN1, SPC24, PRKAR1B, FASN, DNM2, OXA1L, EIF4A1, INVS, CKAP5, TJAP1, RNH1, ELP3, GIGYF2, IRS2, ANKRD11, RAD54B, GNAS, DDX20, DNAJA2, GPRASP2, NDEL1, DVL2, PRDX2, YY1, VBP1, PISD, KPNB1, UBXN8, TUBB1, TTC17, MAD2L1, CCT8, ARMC6, NUP43, AHSA1, SCRIB, CBL, PPP6R2, CYCS, CDC7, CALU, NCOA2, SNX2, TAOK2, POLR2B, IQSEC1, POLR2A, KCTD9, LLGL1, AKAP1, RARS2, OTUD4, PHF8, MAPK1IP1L, NCAPG, PRDX3, DYNLL1, SFXN4, FARSA, RRM1, MAPKAP1, MNAT1, MYO1B, WDHD1, TUBGCP2, GTF3C2, DPM1, TUBGCP6, DCTN2, GFM1, PCGF1, POLR2E, JCAD, LRRC59, TROAP, CAMSAP2, SRI, ACTR2, APRT, HIF1A, SEC23B, TBL1XR1, EGLN3, NPLOC4, SLC39A10, FEZ2, MIS12, HSPA8, CTPS1, OS9, UBAP2L, PARS2, PHF3, NOC4L, ZNF106, COXFA4, SCAMP3, LAGE3, RNF138, SMN1, PDCL, ELOB, LSM7, PAAF1, CCSER2, TXNDC9, RTKN, HDAC3, PELO, GTSE1, SACK1H, SPTLC1, KIAA0586, RAVER1, GNAI3, PSME3, DROSHA, DIAPH3, CHD8, SSBP1, RAC1, RANGAP1, CAND1, TRABD, EMD, SIVA1, NDUFAF3, GLI2, ALG13, SNX9, SHB, CNOT2, CDK4, TANGO6, SAE1, VAC14, MAML1, POLR1C, PLEKHA5, KIF2A, USP9X, TNPO1, MPHOSPH9, ZNF703, PPP2R1B, ASPM, PPP1CC, PML, ARHGAP21, SIK2, GFPT1, ERRFI1, TTC13, FLCN, ANAPC7, SACK1D, EARS2, PDZRN3, POMP, DYRK1A, TUBA1B, RMDN3, AMOT, PJA1, NUBP2, TAF9

Column: mmc3.xlsx-Sheet_3_PHD3_DMOG_induced-Unnamed_15
Genes (361): IRS2, SHB, GTSE1, TUBGCP3, TTC17, ACACA, MAPK6, DICER1, ATG9A, LENG8, SGO2, TTLL12, SIPA1L2, CBL, SNX9, PPP1CC, FOXO3, OGT, ARHGAP39, ZNRD2, HAUS5, AMBRA1, ZFPM2, NUF2, PDZRN3, CTTN, NFKBIA, CNN2, CHD8, NOTCH3, APC, NDE1, PJA2, SECISBP2, CFAP410, MPHOSPH9, STIL, FAM193B, NOTCH2, MAP7D3, CPEB3, SLX4, MTFR1L, TBK1, ZNF106, CIAPIN1, PMF1, CEP97, AKAP11, CNOT7, MAPK1IP1L, RELA, ARID5B, PBDC1, REL, TRIP6, CNN3, SUFU, DCP2, MIS12, OBSL1, HAUS3, LZTS2, MTMR14, CTNND1, EDC3, C12orf57, TAB2, GLI2, TBL1X, PATL1, KPNA3, N4BP2L2, TJAP1, IFFO1, KIF2A, SACK1H, ZNF281, ANKRD17, TTC13, NDC80, HIF1A, PCBP1, CARM1, NFATC1, PELO, ARNT, AKAP8L, UBAP2, PEAK1, MPLKIP, HDAC3, ZBTB33, CLSPN, ANGEL1, CDK12, GSK3B, SEC24B, BUB1B, KLF5, PRKAR1A, LRCH1, RAD54B, UBAP2L, TBL1XR1, SEC23B, PIK3C2A, ZWINT, CEP85, PPIP5K2, ANKRD50, CAPZB, ITPKC, CITED2, FAM168A, TMPO, HOXA10, DBNL, IQSEC1, MCC, TAB1, HIC2, PTPN13, BRCA2, BRCA1, MAP7D2, GAPVD1, CCDC6, MCRIP1, FAM171A1, ARFGAP3, NOB1, ENTR1, ZNF318, SIPA1L3, PDZD11, GPATCH2, MIOS, PASK, FAM135A, CREB5, ARHGAP21, SEH1L, PRICKLE3, KCTD9, CNOT12, ZNF644, MASTL, TBKBP1, LRCH3, FOXK1, NFATC3, CKAP5, KCTD3, AZI2, TMEM131, FARP2, JUN, FAM171A2, NCOA2, CSNK1A1, CNOT1, LPIN1, TROAP, TCF25, ETAA1, ALG13, SIK2, LSM7, R3HDM1, DOCK7, GTF2I, CDC25A, DLGAP5, ETV6, PLK1, GPRASP2, STK3, AMER1, CEP295, MTMR3, AURKA, KIAA1671, TUBGCP6, VGLL3, TATDN2, CD2BP2, PCGF1, VWA8, WAPL, ATXN2, HJURP, MAP4K4, ATP5MF, GID8, RBM12B, FLII, GAB1, GPATCH8, CCDC88A, SNW1, SAV1, ATAD3A, DYNLL1, APBA3, CEP170, RPAP2, CEP170B, RICTOR, SEC16A, RANBP2, TUBGCP2, CRTC3, HROB, NR3C2, RNF113A, YY1, VGLL4, NHSL1, IRS1, RAE1, WDHD1, DDA1, INO80B, ZNF24, MAML1, ESS2, PNO1, AHR, CAMSAP1, PPP1CA, GATA6, RBM20, GPS2, PRRC2B, UBR4, CTNNB1, PML, TUT4, KPNA1, OBI1, WDCP, OSBPL6, RAVER1, NAB1, UTRN, ENKD1, AKAP13, APBA1, PITX1, RMI1, SMG5, RBM27, TP53, LTV1, ZBTB5, CLINT1, ABHD10, HPS6, ERCC4, DCP1A, SMG7, FOXN4, GOPC, KIF7, MYCBP2, RAD50, CNOT2, TCF3, LIMD1, CRKL, TARS2, BORA, RAB11FIP5, VAC14, MAP3K5, CAMSAP2, SSX2IP, ZIC2, TET2, MAPKAP1, LRCH2, ANKRD11, AXIN1, BLM, FAM168B, CRTC2, NDEL1, CTBP2, HAUS7, NCOR2, NUCB1, ZFYVE16, AMOT, ARHGAP32, PRMT2IP, MEX3A, CHD1, N4BP2, RACGAP1, WDR59, UBR5, MTBP, SLAIN1, FAM53C, TOPBP1, YAP1, ZBTB1, TTC4, CCSER2, PLCH1, GIGYF2, CEP192, CPEB4, KCTD5, CSNK2A1, ZFYVE9, EYA3, R3HCC1L, PARG, NCOR1, RBM33, BMP2K, SKA3, MIS18A, RAD54L2, CALU, ERRFI1, TOP3A, OS9, OSBPL3, DROSHA, NIN, CDC20, CCP110, STK4, HAUS2, CYLD, JCAD, FOXC1, PHLDB1, FAM120B, GLI3, RPL10, FBN2, HAUS4, KNL1, MAGED4, MAGED1, TCF12, ATAD3B, TICRR, ZBTB10, CDK9, PARP4, PUM1, BCOR, SEL1L, USP54, SHKBP1, WDR62
